Gene lists read by software from the paper's tables and supplementary files (Rummagene). Names were converted to human gene symbols, whatever the organism studied; row order is not kept.

Genes (35): IL4, CX3CL1, CCL11, HGF, CCL3, CXCL9, CXCL12, TNFSF10, CXCL1, CXCL6, CCL25, CXCL16, CCL23, CXCL11, CXCL2, TNFSF13B, CCL8, CCL20, CCL15, IL6, CXCL13, CCL26, IL18, CCL24, CCL17, MIF, CXCL10, CCL13, IL9, CCL2, CCL5, CCL1, CCL7, CCL22, CCL27
Column: mmc2.xlsx-S8_Correlations_p-values-Unnamed_1; mmc2.xlsx-S8_Correlations_p-values-Unnamed_12

Paper: PMC8938159
